Paper: PMC10712669
Source: Rummagene, which extracts columns of genes from supplementary tables. Genes are given as human symbols even where the study used another organism, and not in the table's order.

Column: Table1.XLSX-Supplemental_Table_1-Unnamed_5
Caption: Click here for additional data file
Genes (62): AHR, AKR1B10, APOLD1, AREG, ARMC3, ATF3, CARD9, CH25H, CIMAP2, CLCN5, CXXC4, CYSLTR1, DUSP9, EDNRA, EGR1, FOS, FOSB, FOSL1, FUT4, GDF15, GMNC, HAP1, HEG1, HINT1, HMOX1, HPSE2, IGFBP6, IRS1, KCNJ16, KCNRG, MAFF, MFAP3L, NAT8, NECAB2, PCDHA4, PLAUR, PLK3, POU2AF3, PPP1R14A, PRDM1, PRICKLE2, PRMT8, PTGDR2, PTTG1, RPL17, RPL23A, RPL37, RPS18, SCD, SLC13A3, SLC16A5, SLC26A2, SLC5A8, SLC7A11, SPATA18, SRXN1, THEMIS, TNFRSF12A, TSKU, USH2A, ZFAND2A, ZNF462

Column: Table1.XLSX-Supplemental_Table_3-Unnamed_5
Caption: Click here for additional data file
Genes (30): APOA1, ATF4, CEBPB, CXCL2, DNAJB1, DNAJB4, FOS, FOSL1, FTL, GCLC, GCLM, HACD3, HMOX1, IL6, JUN, JUNB, JUND, MAFF, MAFG, MAP2K3, MAP3K14, NFKBIA, OSM, RELA, SERPINE1, SERPINF1, SOCS3, SQSTM1, TNFRSF1A, TXNRD1

Column: Table1.XLSX-Supplemental_Table_4-Unnamed_5
Caption: Click here for additional data file
Genes (41): ACKR1, ADORA2A, ADRA2A, ATF4, CDKN1A, CREB3L3, CX3CR1, CXCL3, CYSLTR1, FOS, FYN, FZD10, GNAT1, GPR153, GPR3, HSPA1L, HSPA8, ICAM1, IL17RD, IL1R2, IL6, JUN, KRT17, LGR4, MAP2K3, MAP3K14, MAP3K6, MC1R, MYC, NFKBIA, NOS3, P2RY1, PTGDR, RELA, RGS16, SELE, SERPINE1, SGK1, SIX1, SIX4, SMARCD3

Column: Table1.XLSX-Supplemental_Table_6-Unnamed_1
Caption: Click here for additional data file
Genes (401): ABCB4, ACOX1, ACVR1C, ADA, ADAM17, ADCYAP1, AGER, AGT, AGTR1, AKT1, ALB, ALDH2, ANGPT2, APEX1, APOA1, APOE, APP, AR, AREG, ARRB2, ATF2, ATF4, ATP8A2, BACH1, BCL3, BCL6, BHLHE40, BMP2, BMP6, BSG, BTG2, BTK, C5, C5AR1, CAMK4, CAMP, CARM1, CAT, CAV1, CCL5, CCN1, CCN5, CCND1, CD14, CD200R1, CD28, CD36, CD40, CD40LG, CDK19, CDK9, CEBPB, CHD1, CHD4, CHRM1, CHUK, CISH, CITED2, CKAP2L, CLEC14A, CLEC4E, CNTF, COL18A1, COPS5, CREB1, CREBBP, CREM, CSF1, CSF1R, CSF2, CSF2RB, CSF3, CSHL1, CTNNB1, CTSG, CXCL1, CXCL12, CXCR4, CYP1B1, DACH1, DDB1, DNMT3A, DOCK8, DPP4, DRD2, DUSP1, DUSP5, E2F1, ECSIT, EDN1, EGF, EGFR, EGR1, EIF2AK2, EIF2AK3, EIF2AK4, EIF4E, EIF4EBP2, ELK1, EPHA2, EPHB1, EPO, ERBB2, ERG, ETS2, ETV5, F10, F2, F2R, F2RL1, F3, F7, FASN, FCGR2A, FGF2, FKBP10, FN1, FOXL2, FOXM1, FOXO1, FSTL1, GAST, GDF2, GFI1, GH1, GHR, GLI1, GNAQ, GNAS, GNRH1, GPER1, GPR15LG, GPR174, GPX1, GSR, HBB, HBEGF, HGF, HIF1A, HIVEP1, HMG20A, HMGB1, HRAS, HSPD1, ICAM1, IFNAR1, IFNG, IGF1, IGF1R, IKBKB, IKBKG, IL10, IL11RA, IL13, IL15, IL17A, IL17F, IL18, IL1A, IL1B, IL1R1, IL1RN, IL2, IL21, IL22, IL24, IL27, IL2RA, IL3, IL33, IL36A, IL37, IL4, IL5, IL6, IL6R, IL9, IMMT, INS, IPMK, IRGM, ITCH, ITGAV, JAK2, JUN, JUNB, KCNJ10, KDM3A, KDM5B, KDR, KITLG, KL, KLF4, KLF6, KLK5, KMT2A, KRAS, LARP1, LATS2, LCK, LCN2, LEP, LGALS3, LIF, LLGL2, LRP1, LTB4R, MAOA, MAP2K3, MAP2K4, MAP3K1, MAP3K5, MAP3K8, MAPK1, MAPK14, MAPK3, MAPK7, MAPK8, MAPKAPK2, MAX, MDK, MEF2C, MEF2D, MEOX2, MET, MKNK1, MNT, MRGPRX3, MRTFA, MRTFB, MST1R, MYCN, MYD88, MYO6, NCF1, NCOA5, NEDD9, NFAT5, NFATC3, NFE2L2, NFKB1, NFKB2, NFKBIA, NFKBIZ, NGF, NLRP12, NOD2, NOSTRIN, NPM1, NR0B2, NR1I3, NR3C2, NR5A2, NRG1, NSUN6, NUPR1, OGT, OMA1, OSCAR, OSM, P2RX4, PAF1, PCLAF, PDCD10, PDGFB, PDX1, PGF, PGR, PIK3R1, PIN1, PKD1, PKNOX2, PLCE1, POSTN, PPARGC1A, PPP1R15B, PPRC1, PRCP, PRDM1, PRKAA2, PRKCA, PRKCB, PRKCE, PRKD1, PRL, PRMT1, PSMB11, PTGER2, PTGS2, PTH, PTPRR, PXDN, RAC1, RAF1, RAG2, RB1, RBL2, RCAN1, REL, RELA, RET, RETN, RETNLB, RICTOR, RIGI, RIPK2, RNF138, RNF187, ROR1, RRAS2, S100A6, SAMSN1, SCD, SELP, SELPLG, SERPINE1, SERPINE2, SETD2, SFTPA1, SIRT3, SIRT6, SLC15A4, SMAD1, SMAD3, SMAD4, SMAD7, SMPD1, SOAT1, SOCS1, SOCS3, SORL1, SP1, SP110, SP3, SPIB, SRC, SREBF2, SRF, STAT3, STAT4, STAT6, STEAP3, STING1, STX18, TAC1, TAFAZZIN, TBK1, TBX2, TCF12, TEAD2, TEAD3, TERT, TFEB, TFPI2, TFRC, TGFA, TGFB1, TGFB2, TGFB3, TGS1, THPO, TICAM1, TIMP3, TINCR, TIRAP, TLR2, TLR3, TLR4, TLR5, TLR7, TLR9, TNF, TNFRSF1A, TNFRSF1B, TNFSF11, TNFSF12, TNFSF13B, TP53, TP63, TRADD, TRAF3, TRAF3IP2, TRAF6, TREM1, TRPS1, TRPV4, TSC2, TWNK, TXNRD1, USP38, VCAN, VEGFA, WNT3A, YAP1, YBX1, ZBTB10, ZBTB16, ZBTB17, ZFP36, ZMPSTE24, ZNF768
